Gene lists read by software from the paper's tables and supplementary files (Rummagene). Names were converted to human gene symbols, whatever the organism studied; row order is not kept.

Genes (332): ABT1, ADAR, ADCK5, ADIRF, AFF4, AGL, AGPS, AGRN, AKAP7, ALS2, ANKRD37, ANXA7, AOPEP, APC, APP, ARL15, ARPC5, ARSL, ASPHD2, ASS1, ATF1, ATF4, AVL9, B2M, B3GNT5, BATF2, BMAL2, BRD10, BST2, C16orf89, C2CD2, CAMKK1, CANX, CASP1, CASP8, CCNI, CCNYL1, CCT3, CD44, CD86, CDC40, CDC45, CERCAM, CGAS, CLIP1, CMPK2, CNIH1, CNP, COPG1, COQ8A, CORO1A, CS, CTSA, CUL4B, CWF19L2, CXCL10, CXCL11, CYB5B, DCAF8, DDX60, DENND1B, DHRS3, DHX58, DNAH5, DNAJA1, DNMT3A, DOT1L, DPM1, DTX3L, DTX4, EIF1B, EIF2AK2, EIF2AK4, ELF3, ENC1, ENDOV, EPS8, EPSTI1, ERAP2, ETF1, ETV3, ETV7, FAM117A, FAM53B, FBXO39, FEZ1, FHDC1, FILIP1L, FOXN3, FOXS1, FUNDC1, FUS, FZD6, GADD45B, GAN, GAS6, GBP2, GHSR, GM2A, GMNN, GNAL, GPRC5B, GRAMD2B, GSPT1, H1-4, H2BC5, HERC5, HERC6, HES4, HNRNPUL1, HPN, HSCB, HUWE1, ID3, IFI35, IFI44, IFI44L, IFI6, IFIH1, IFIT1, IFIT2, IFIT5, IFITM3, IK, ILDR1, ILF3, INO80D, IRF2BP1, IRF7, ISG15, ISG20, ISLR, ITSN1, KDM6B, KHDRBS1, KLHDC4, KLHL36, KRT20, KRT4, LENG8, LGALS3BP, LGALS4, LMNB2, LMO7, LPGAT1, LRP8, LURAP1L, LUZP1, M6PR, MAP1LC3A, MAP3K5, MAPK6, MARCHF7, MARF1, MCM7, MFSD12, MFSD6, MPC2, MPHOSPH8, MRPL28, MSMO1, MT-ATP6, MT-CO2, MT-CO3, MT-ND2, MT-ND4, MT-ND4L, MT-ND5, MTSS1, MX1, MX2, NALCN, NBN, NCOA7, NEMF, NGLY1, NHLRC2, NIBAN2, NKTR, NKX3-1, NLRC5, NMI, NPW, NQO2, NRG2, NT5C3A, NUPR1, OAS1, OAS2, OASL, OGFR, OLR1, OPTN, P3H1, PAK4, PALS2, PARP12, PARP14, PARP9, PCNA, PDE12, PGM2, PIK3C2A, PLAA, PLBD1, PLEKHA4, PLEKHF2, PLSCR1, PML, PNPLA2, PNPT1, POLR2E, POLR3K, PPA1, PPCDC, PPIB, PPP2R1A, PRKAR1A, PRRG4, PSD, PSEN1, PSMA5, PSMA6, PSMA7, PSMB10, PSMB4, PSMB8, PSMB9, PSMD4, PTK7, PURB, PXK, QDPR, RABEPK, RAD23B, RASA3, RBBP7, RBM28, RCC2, REV3L, RGS12, RIOK3, RIT1, RNASEL, RO60, ROCK2, RSAD2, S100A2, SAMD9, SAT1, SEC13, SECISBP2L, SETX, SF3B6, SFPQ, SH3BP4, SH3BP5, SHFL, SLC16A12, SLC25A23, SLC25A28, SLC25A5, SLC2A11, SLC2A4RG, SLC35A2, SLC71A2, SLC9D1, SLF1, SLFN11, SLITRK6, SMCHD1, SNRPE, SNX10, SOCS1, SP110, SPEN, SPG7, SPOP, SRP72, SRRM2, SRSF2, STAT1, STAT2, SUCLG1, TAF6, TAP1, TARDBP, TBC1D9B, TCEA1, TEAD1, TGS1, TINAGL1, TKT, TMED5, TMEM260, TMOD3, TOB2, TRA2B, TRAIP, TRANK1, TRIM21, TRIM22, TRIM25, TRIM38, TRPC4AP, TSEN15, TSKU, TSLIG1, TSTD1, TUBB, UBE2L6, UCK1, UPK1B, USP14, USP18, USP39, UTP23, VMP1, VPS13D, VWA5A, WARS1, WDR49, WSB1, ZBED1, ZBP1, ZMAT3, ZNF16, ZNF217, ZNF292, ZNF629, ZNF791, ZNFX1
Column: Table_4.xlsx-sig_res_LRT_sscrofa-hgnc_symbol

Genes (183): ABHD1, ABTB3, ACIN1, ACKR4, ACOX1, ANK3, ANXA1, ARL6IP1, ARPC5, ASXL2, ATAD1, ATP10A, B2M, BCL2L12, BPNT1, BUD13, C2, CALCOCO2, CASP4, CDKN2AIP, CHERP, CITED2, CKAP4, CNP, CREB3L2, CTSS, CXCL10, CXCL16, DAXX, DDX17, DHX58, DNAJC1, DTX3L, DUSP1, DUSP11, DUSP5, EHD4, EIF4EBP2, ENTPD4, EPSTI1, ERGIC3, EZR, FAM111B, FLCN, FOS, FOXS1, GAPVD1, GBP2, GBP5, GPATCH8, GRHL2, GTF2B, H1-4, HACD2, HELZ, HERC5, HERC6, HSH2D, ICAM1, IFI44, IFI44L, IFI6, IFIH1, IFIT2, IFIT3, IFIT5, IQGAP1, IRF1, IRF2BP2, IRF7, IRF9, ISG15, ISG20, KCNK1, KCNRG, KLHL24, LAP3, LEO1, LGALS3BP, LIPA, LUZP1, LY6E, MOV10, MT-ATP6, MT-CYB, MT-ND4, MT-ND5, MX1, MX2, MYO1B, NAMPT, NFIA, NFKBIZ, NMI, NUP98, OPTN, OSBPL6, PABPN1, PARP10, PARP12, PARP14, PARP9, PCYOX1, PDZRN3, PI4KA, PIK3R1, PLEKHA4, PLSCR2, PLTP, PML, PNPT1, PPA1, PSMA5, PSMA7, PTPRF, PTS, RAB8B, RAC1, RBBP7, RBCK1, RESF1, RIGI, RIPK3, RNF114, RNF130, RNF41, RRAGC, RSAD2, RTP4, SAT1, SBF1, SELENOT, SERBP1, SHANK2, SHFL, SLC20A1, SLC25A28, SLC30A7, SLC38A6, SLC75A1, SLCO2B1, SLTM, SLX4IP, SOD2, SP140L, SPATS2L, SREBF1, SZRD1, TAP1, TAPBP, TCP1, TIFA, TMEM106A, TMEM132A, TMEM140, TMOD3, TNFSF10, TNFSF13B, TNPO1, TRAF4, TREX1, TRIM21, TRIM25, TRIM34, TYK2, UBA7, UBE2L3, UBE2L6, UHMK1, USP18, VANGL1, VMP1, WARS1, WASF2, WRAP73, WWC1, XAF1, XRN2, YWHAQ, ZBP1, ZFP36, ZMYND11, ZNFX1
Column: Table_4.xlsx-sig_res_LRT_btaurus-hgnc_symbol

Genes (628): AARD, ABCD4, ABHD1, ABHD2, ABLIM2, ACKR4, ACOD1, ACP2, ACSF2, ACSM3, ADAR, ADCY4, AFAP1L1, AIFM3, AK7, AK8, AKAP6, AKAP7, ANGPT1, ANKFN1, ANKRD37, ANKRD40CL, ANKRD66, AP1S3, APOBEC1, APOBEC4, APOH, ARID5A, ARL5B, ARMC3, ASAP3, ASB13, ASB9, ASGR2, ASPHD2, ASPNAT, ASS1, ATAD2, ATF3, ATG4A, ATP10B, ATP8B4, AVEN, AXDND1, B2M, B3GNT4, BAG2, BANK1, BATF2, BCL2L14, BID, BIRC3, BMX, BRCA1, BSPRY, BST2, C10orf67, C16orf46, C1R, C1orf115, C1orf87, C2, C21orf91, C4A, C8orf89, CACNG6, CALHM6, CAMK1G, CANT1, CASP1, CASP10, CATIP, CBLL1, CBLN3, CBR3, CCDC146, CCDC170, CCDC175, CCDC190, CCDC33, CCDC6, CCDC78, CCDC89, CCL2, CCM2L, CCN3, CCN6, CD177, CD2, CD200, CD274, CD36, CD40, CD47, CD86, CDHR3, CENPU, CEP112, CEP126, CEP152, CFAP126, CFAP141, CFAP144, CFAP161, CFAP221, CFAP251, CFAP276, CFAP299, CFAP43, CFAP44, CFAP46, CFAP52, CFAP58, CFAP61, CFAP65, CFAP70, CFAP73, CFAP90, CFAP95, CFAP99, CGAS, CGNL1, CHAC1, CHMP7, CHRNA9, CHST9, CHSY1, CIBAR2, CIMIP1, CIMIP2B, CIMIP2C, CIMIP6, CLDN23, CLDN8, CLRN3, CLXN, CMPK2, CNGA1, CNIH4, CNP, COL6A1, CORIN, CORO1A, COXFA4L3, CPA6, CSF1, CSF3, CTSL, CTSO, CTSS, CTTNBP2NL, CXCL10, CXCL11, CXCL8, CXXC5, CYP2W1, DAPK2, DAXX, DCDC1, DCDC2B, DDX60, DDX60L, DHX58, DKK3, DLEC1, DLG3, DNAAF1, DNAAF11, DNAAF6, DNAH1, DNAH10, DNAH5, DNAH7, DNAH9, DNAI1, DNAI2, DNAI3, DNAI4, DNAJA1, DNAJC7, DNALI1, DNER, DPEP2, DPF1, DRC1, DRC11, DRC12, DRC5, DRC7, DTHD1, DTX3L, DUSP29, DUSP4, DUSP5, DYNLRB2, DYNLT4, E2F2, ECM1, ECT2L, EDN3, EEPD1, EFHC1, EGR1, EIF2AK2, ELF1, EML1, EMP1, ENDOV, ENO4, ENPEP, ENPP2, ENTPD1, ENTPD7, EPS8L1, EPSTI1, ERAP2, ERC2, ETFRF1, ETV7, F11, F2R, F2RL2, FAM111A, FAM187A, FAM216B, FAM229B, FANK1, FBLN7, FBXO15, FBXO36, FBXO39, FEZ1, FGF14, FGL2, FHAD1, FILIP1, FILIP1L, FKBP14, FLACC1, FLT1, FOS, FOSL1, FOXS1, FRZB, FSIP1, FUNDC1, FZR1, GADD45B, GALNT18, GAS2L2, GATA6, GBP2, GBP5, GCSAM, GDF15, GHSR, GINS3, GLB1L2, GLYATL2, GM2A, GNB4, GPHB5, GPNMB, GPR171, GPR83, GPR87, GRHL3, GRK3, GTPBP2, GXYLT2, GZMH, H1-4, HARS2, HAX1, HBEGF, HELZ2, HERC5, HERC6, HES4, HKDC1, HLA-DRA, HMMR, HPSE, HSH2D, HSPA1L, HTR4, HVCN1, ICAM1, ID3, IDO1, IDO2, IFI27, IFI30, IFI35, IFI44, IFI44L, IFI6, IFIH1, IFIT1, IFIT2, IFIT3, IFIT5, IFITM1, IFITM3, IFNB1, IFNL3, IFT22, IL1A, IL4I1, IL6, INPP4B, IPO13, IQCH, IRF1, IRF7, IRF9, ISG15, ISG20, ITM2A, ITSN1, KCNMB4, KCNRG, KHNYN, KIAA2012, KIF19, KIF5C, KIF9, KLHDC9, KLHL13, KPNA5, KRT20, LAX1, LCA5L, LGALS3BP, LGALS9, LIPH, LMNTD1, LMO2, LRATD1, LRRC18, LRRC27, LRRC34, LRRC46, LRRC49, LRRC51, LRRC71, LRRC74B, LTBP2, LY6E, LYL1, MACC1, MACROD2, MAL, MAP1A, MASP1, MDH1B, MFSD12, MISP, MLC1, MLKL, MLLT11, MORN1, MORN3, MOV10, MRAP2, MSRB2, MX1, MX2, MXD1, MYCBP2, MYCBPAP, MYO1G, NBN, NCMAP, NCOA7, NEK5, NEURL3, NFKB2, NFKBIA, NFKBIE, NHLRC3, NLRC5, NME9, NMI, NOTCH4, NOXO1, NR4A1, NR4A3, NRP2, NSUN7, NT5C3A, NUB1, NUDT17, NUFIP2, NUPR1, NXPE3, OAS1, OAS2, OAS3, OASL, ODAD2, OGFR, OLFM4, OLR1, OPTN, OR6N2, OTX1, PACRG, PANX1, PARP10, PARP12, PARP14, PARP3, PARP9, PDCL2, PDE12, PGLYRP2, PHACTR3, PHC3, PHF11, PHF2, PKD2L1, PLEKHA4, PLEKHA7, PLPPR3, PLSCR1, PMAIP1, PML, PNPT1, PODNL1, PPA1, PPCDC, PPIL6, PPM1K, PRDM1, PRKCG, PROM1, PRR29, PRRG1, PRRG4, PRSS12, PSMB8, PSMB9, PSME1, PSME2, PSMF1, PTAFR, PTPRB, PXK, QPCT, RBCK1, RBM43, RBMS2, REC8, RELB, RERE, RFX5, RGS21, RGS22, RGS4, RHBDD1, RHEBL1, RIGI, RIMS2, RLN3, RNASEL, RND1, RNF19B, ROPN1L, RSAD2, RSPH1, RSPH14, RSPH9, RSPO3, RTN1, RTP4, RXFP4, RYR2, SAMD9, SAMD9L, SCN9A, SCNN1G, SEMA3A, SEMA3D, SEMA6D, SERPINB9, SERPING1, SERPINI2, SESN2, SETDB2, SETX, SGCE, SGPP2, SH2B3, SHFL, SLC15A3, SLC16A12, SLC25A16, SLC25A28, SLC27A2, SLC29A4, SLC2A12, SLC2A6, SLC30A4, SLC36A3, SLC37A2, SLC40A1, SLC6A9, SLC71A2, SLC8A1, SLC9A2, SLCO2A1, SLFN11, SLITRK6, SMARCA1, SMCHD1, SNTN, SNX10, SOCS1, SOS1, SP110, SP140L, SPA17, SPACA9, SPAG16, SPAG6, SPATA18, SPATA4, SPATA6, SPATA6L, SPATS2L, SPEF2, SPHKAP, SPIDR, SPMIP6, STAT1, STAT2, STK17A, STK33, STMND1, STN1, STX11, STXBP5L, SYN2, TAP1, TASL, TAT, TCHHL1, TCIRG1, TEAD4, TEC, TEKT3, THEMIS2, THY1, TIFA, TIMP1, TM9SF1, TMEM106A, TMEM107, TMEM123, TMEM140, TMEM198, TMEM212, TMEM231, TMEM232, TMEM243, TMEM62, TMIGD1, TNFAIP3, TNFRSF1B, TNFSF10, TNFSF13B, TNFSF18, TNIP3, TOR3A, TPPP3, TRANK1, TREX1, TRIM14, TRIM21, TRIM22, TRIM25, TRIM26, TRIM34, TRIM38, TSPAN19, TTC1, TTC12, TTC21A, TTC9, TTC9B, TTF2, TUBB4B, UBA7, UBD, UBE2L6, UBE2U, UBXN10, UNC45B, UNC5C, UNC93B1, USP18, VCPIP1, VIM, VWA3A, VWA5A, WARS1, WDR38, WDR49, WDR76, WIPF3, XAF1, YPEL4, ZBBX, ZBED1, ZBP1, ZBTB22, ZC3H12C, ZC3HAV1, ZCCHC2, ZCWPW1, ZMYND10, ZMYND12, ZNF367, ZNF658, ZNF791, ZNFX1, ZSWIM2
Column: Table_1.xlsx-Venn_ICV_DEGs-hgnc_symbol
Caption: DE genes among the different host species is low ( Figures 3A, B and **Supplementary Table S1**)  DE genes identified during global analysis during either ICV or IDV infection among the different species (FC ≥ 1.5, FDR ≤ 0.05)  Click here for additional data file

Genes (201): ABHD1, ACKR4, ADAR, AK7, AK8, ANKFN1, APOBEC4, APOH, ARMC3, ATF3, AXDND1, BATF2, BBOF1, BMX, BST2, C1R, C1orf87, C2, CANT1, CCDC146, CCDC170, CCDC33, CCL2, CD86, CDHR3, CEP112, CERKL, CFAP126, CFAP141, CFAP299, CFAP43, CFAP73, CFAP77, CFAP95, CGAS, CIMIP1, CMPK2, CORO1A, CSF3, CXCL10, CXCL11, CXCL2, DDX60, DHX58, DNAAF4, DNAH1, DNAH5, DNAH7, DNAH9, DNAI1, DNAI3, DNAI4, DPF1, DRC5, DTHD1, DTX3L, DUSP1, DUSP5, DYNC2H1, DYNLT4, ECT2L, EGR1, EIF2AK2, EMP3, ENDOV, ENO4, ENPP2, EPSTI1, ERCC6L, ETV7, F11, FAM216B, FAM229B, FBLN7, FBXO39, FILIP1, FLACC1, FOS, FOXS1, GBP2, GBP5, GHSR, GINS3, GPR171, H1-3, H1-4, HERC5, HERC6, HES4, HMOX1, HPSE, HSH2D, IFI27, IFI44, IFI44L, IFI6, IFIH1, IFIT1, IFIT2, IFIT3, IFIT5, IFITM1, IQUB, IRAK3, IRF7, ISG15, ISG20, KLC3, LAYN, LGALS3BP, LMNTD1, LYL1, MACROD2, MDH1B, MORN3, MX1, MX2, NLRC5, NME9, NR4A1, NR4A2, OAS1, OAS2, OAS3, OASL, PACRG, PARP10, PARP12, PARP14, PARP9, PDCL2, PLA2R1, PLEKHA4, PML, PNPT1, PODNL1, PPIL6, PRR29, PSMB8, PSMB9, PTPRB, RASD1, RGS4, RHOBTB1, RIGI, RND1, RSAD2, RSPH14, RTP4, SAMD9, SEMA6D, SETX, SHFL, SLC13A1, SLC27A2, SLC5A5, SLFN11, SNTN, SOCS1, SP110, SP140L, SPAG6, SPATA4, SPATA6L, SPMIP6, STAT1, STAT2, TAP1, TASL, TEX14, TIFA, TIMP2, TMEM140, TMEM212, TNFSF10, TNFSF13B, TPMT, TRANK1, TRIB1, TRIM22, TSPAN19, TTC12, UAP1L1, UBA7, UBE2L6, UBXN10, UNC45B, USP18, WARS1, WDR49, WDR72, WIPF3, XAF1, ZBP1, ZFP36, ZMYND12, ZNF367, ZNF385D, ZNF510, ZNFX1, ZSWIM2
Column: Table_1.xlsx-Venn_IDV_DEGs-hgnc_symbol

Genes (43): ATF3, CCL5, CMPK2, CXCL10, DDX60, DDX60L, DUSP1, DUSP5, EGR1, EPSTI1, FOS, FOSB, HELZ2, HERC5, HERC6, HSH2D, IFI27, IFI44, IFI44L, IFI6, IFIT1, IFIT2, IFIT3, ISG15, MX1, MX2, NR4A1, NR4A2, OAS1, OAS2, OAS3, OASL, PARP10, PLEKHG4, RASD1, RSAD2, THEMIS2, TRIB1, TRMT44, XAF1, ZFP36, ZKSCAN2, ZNF154
Column: Table_3.xlsx-Venn_human_DEGs-hgnc_symbol
Caption: genes infected AEC cultures (FC ≥ 1.5, FDR ≤ 0.05) ( Figures 4A–C and **Supplementary Table S3**)  DE genes identified during global analysis during both ICV and IDV infection in human, porcine, and bovine AEC cultures (FC ≥ 1.5, FDR ≤ 0.05)  Click here for additional data file

Genes (811): A2ML1, ABCD4, ABLIM2, ACADL, ACBD3, ACKR4, ACOD1, ACSBG1, ACSM3, ADA, ADAR, ADCY4, ADGRG7, AFAP1L1, AGBL4, AGBL5, AK7, AK8, AKAP6, AKAP7, AKNA, ANKFN1, ANKRD37, ANKRD42, ANKRD66, ANTXR2, ANXA1, AP1M1, AP1S3, APOBEC1, APOBEC4, APOH, ARHGAP28, ARL10, ARL13B, ARL5B, ARMC3, ARMH4, ASAH1, ASAP3, ASB13, ASGR2, ASPNAT, ASS1, ATAD1, ATAD2, ATAD5, ATF3, ATG2B, ATG4A, ATP10B, ATXN7L1, AVPI1, AXDND1, B2M, B3GALT2, B3GNT4, B4GALNT4, BAG2, BAMBI, BATF2, BBOF1, BCL2L14, BID, BIRC3, BMX, BRCA1, BSPRY, BST2, C10orf67, C16orf46, C1orf115, C1orf87, C2, C21orf91, C22orf23, C4A, C7orf57, C8orf89, CA8, CABCOCO1, CACHD1, CACNB1, CACNG6, CAMK1G, CANT1, CAPS2, CASP1, CASP10, CATIP, CBLL1, CBLN3, CBR3, CCDC146, CCDC160, CCDC170, CCDC175, CCDC190, CCDC22, CCDC33, CCDC40, CCDC6, CCDC78, CCDC89, CCL2, CCL8, CCN3, CCN6, CD164L2, CD177, CD2, CD24, CD274, CD40, CD47, CD68, CD86, CDHR1, CDHR3, CDKL2, CDKL5, CEL, CENPU, CEP126, CEP152, CEP44, CEP72, CER1, CERKL, CETN2, CFAP126, CFAP141, CFAP144, CFAP161, CFAP221, CFAP251, CFAP263, CFAP276, CFAP299, CFAP43, CFAP44, CFAP46, CFAP52, CFAP58, CFAP61, CFAP65, CFAP70, CFAP73, CFAP77, CFAP90, CFAP95, CFAP96, CFAP99, CFP, CGAS, CGNL1, CHAC1, CHEK2, CHMP7, CHRNA9, CHST9, CHSY1, CIBAR2, CIMIP1, CIMIP2B, CIMIP2C, CIMIP6, CIP2A, CLDN8, CLEC7A, CLHC1, CLIP1, CLMN, CLMP, CLRN3, CMPK2, CMTM8, CNGA1, CNIH4, CNP, COL21A1, COL6A1, CORO1A, COXFA4L3, CP, CRIP2, CSF3, CTSL, CTSO, CTSS, CWF19L2, CXCL10, CXCL11, CXXC5, DAPK2, DAPP1, DAXX, DBN1, DBP, DCDC1, DCDC2B, DCLRE1B, DDIAS, DDX60, DEPTOR, DHCR24, DHX58, DLEC1, DNAAF1, DNAAF11, DNAAF4, DNAAF6, DNAH1, DNAH10, DNAH5, DNAH7, DNAH9, DNAI1, DNAI2, DNAI3, DNAI4, DNAJA1, DNAJA4, DNAJC7, DNALI1, DNER, DPEP2, DPF1, DRC1, DRC11, DRC12, DRC5, DRC7, DSC2, DTHD1, DTX3L, DUSP29, DUSP4, DUSP5, DYNC2H1, DYNC2I2, DYNC2LI1, DYNLRB2, DYNLT4, DZANK1, DZIP1L, E2F2, ECM1, ECT2L, EDAR, EDN1, EEPD1, EFCAB12, EFCAB7, EFHC1, EIF2AK2, ELF1, EML1, EMP1, EMP3, ENDOV, ENO4, ENOSF1, ENPEP, ENPP2, ENTPD7, EPN3, EPSTI1, ERAP2, ERC2, EREG, ETV7, EXOC3L4, F11, F2R, FAM111A, FAM111B, FAM161A, FAM187A, FAM216B, FAM229B, FAM81B, FANK1, FAXDC2, FBLN7, FBXO15, FBXO17, FBXO36, FBXO39, FEZ1, FGFRL1, FGL2, FHAD1, FILIP1, FILIP1L, FKBP14, FLACC1, FOSB, FOSL1, FOXE1, FOXS1, FRAT2, FRMPD1, FRMPD2, FRZB, FSIP1, FSTL1, FUNDC1, GADD45B, GALNT18, GALNT5, GAS2L2, GATA6, GBP2, GCNT3, GCSAM, GDF11, GDF15, GHSR, GINS3, GIPR, GLB1L2, GM2A, GNAL, GNB4, GPHB5, GPNMB, GPR171, GPR83, GPRC5A, GPRC5C, GRHL3, GRK3, GTPBP2, GXYLT2, GZMH, HAX1, HBEGF, HDAC11, HELLS, HERC5, HERC6, HES4, HES6, HFE, HK3, HLA-DRA, HMMR, HOATZ, HPSE, HS1BP3, HS3ST6, HSDL1, ICAM1, ID1, ID3, IDO1, IDO2, IFI30, IFI35, IFI44, IFI44L, IFI6, IFIH1, IFIT1, IFIT2, IFIT5, IFITM3, IFT140, IFT172, IFT22, IFT46, IGF2BP2, IKBKE, IL4I1, IL6, ILRUN, INPP1, INPP4B, IPO13, IQCH, IQCK, IRAK3, IRF1, IRF7, IRF8, IRF9, ISG15, ISG20, ITSN1, JAZF1, KCNK2, KCNMB4, KCNN2, KCNRG, KHNYN, KIAA2012, KIF19, KIF20B, KIF9, KLF12, KLHDC9, KLHL13, KNDC1, KNTC1, KPNA5, KRT20, LAMA4, LANCL3, LAX1, LDLRAD1, LDLRAD4, LGALS3BP, LGALS4, LIPH, LMNTD1, LMO2, LRRC10B, LRRC18, LRRC27, LRRC34, LRRC36, LRRC46, LRRC49, LRRC51, LRRC71, LRRC74B, LRRIQ1, LRRK2, LSM3, LTBP2, LY6D, LY6G6C, LYAR, LYL1, LYSMD1, MACC1, MACROD2, MAFF, MAGIX, MAL, MAP1A, MAP3K19, MAP3K6, MAPK10, MAPK15, MATN4, MAX, MCM5, MDH1B, MFSD12, MIS18A, MISP, MLC1, MLLT11, MMACHC, MMP28, MOK, MORN1, MORN2, MORN3, MOV10, MRAP2, MSMB, MSRB2, MT-CYB, MT-ND3, MT-ND4, MTMR8, MTO1, MX1, MX2, MXD1, MYC, MYCBP2, MYCBPAP, MYLK, NALCN, NBEA, NBN, NCMAP, NCOA7, NEK11, NEK5, NEURL1, NEURL3, NFKB2, NFKBIA, NFKBIE, NHLRC3, NKX3-1, NLRC5, NME9, NMI, NOTCH4, NOXO1, NPW, NR4A1, NR4A3, NRP2, NSUN7, NT5C3A, NUPR1, NXPE3, NYAP1, OAS1, OAS2, OASL, ODAD2, OGFOD1, OGFR, OLR1, OPTN, OR6N2, OTX1, PACRG, PAICS, PANX1, PAQR7, PARP12, PARP14, PARP3, PARP9, PCLAF, PDCL2, PDE12, PDGFD, PENK, PGLYRP2, PHACTR3, PHC3, PHF11, PHKA2, PIERCE1, PIH1D2, PKD2L1, PLA2G4A, PLA2R1, PLEKHA4, PLEKHA7, PLK2, PLK3, PLPPR3, PLSCR1, PMAIP1, PML, PNPLA7, PNPT1, PODNL1, POLN, PORCN, PPA1, PPARG, PPCDC, PPIL6, PPM1K, PPP1R42, PPP4R4, PRCP, PRDM1, PRDX6, PRKCG, PROM1, PRR29, PRR5L, PRRG1, PRRG4, PRSS23, PSMA5, PSMA6, PSMB8, PSMB9, PSME1, PSME2, PSMF1, PSRC1, PTAFR, PTPRB, PTPRZ1, PXK, QPCT, RAD51AP1, RAMP2, RASGEF1B, RASGRP1, RASL11A, RBCK1, REC8, RFESD, RFX5, RGS21, RGS22, RGS4, RHBDD1, RHBDL3, RHEBL1, RIBC2, RIMS2, RIPOR3, RLF, RLN3, RNASEL, RND1, RND3, RNF19A, RNF19B, ROPN1L, RPGRIP1L, RSAD2, RSPH1, RSPH14, RSPH9, RTKN2, RTN2, RYR2, S100A12, S100A8, SAMD9, SAXO2, SCEL, SCNN1G, SDC2, SELENBP1, SEMA3A, SEMA3D, SERPINB9, SERPING1, SESN2, SETDB2, SETX, SGCE, SGPP2, SH2B3, SHFL, SHISAL2A, SHLD2, SLC13A2, SLC15A3, SLC16A12, SLC16A2, SLC23A1, SLC24A1, SLC25A14, SLC25A19, SLC25A23, SLC25A28, SLC27A2, SLC29A4, SLC2A12, SLC2A6, SLC30A4, SLC34A2, SLC37A2, SLC39A2, SLC40A1, SLC41A1, SLC6A9, SLC71A2, SLC8A1, SLC8A3, SLC9A2, SLCO1A2, SLCO2A1, SLCO4A1, SLFN11, SLITRK6, SMCHD1, SMO, SMTNL2, SNTN, SNX10, SNX11, SNX6, SOCS1, SORCS2, SOWAHA, SP110, SPA17, SPACA9, SPAG16, SPAG6, SPATA18, SPATA4, SPATA6, SPATA6L, SPATS2L, SPEF2, SPHKAP, SPIDR, SPMIP6, SRCIN1, ST3GAL4, ST8SIA1, ST8SIA4, STAT1, STAT2, STEAP3, STING1, STK17A, STK33, STN1, STX11, STXBP1, SYDE2, SYNGAP1, SYNPO, TAF4B, TAP1, TAT, TCHHL1, TCIRG1, TEC, TENT5A, TEX14, TEX30, TGM5, THY1, TIMP1, TIMP4, TIPE1, TLE4, TM7SF3, TMEM106A, TMEM107, TMEM123, TMEM140, TMEM212, TMEM231, TMEM232, TMEM243, TMIGD1, TNFAIP3, TNFRSF1B, TNFSF13B, TNFSF9, TNIP3, TNNI2, TONSL, TOR3A, TPMT, TPPP, TPPP3, TRAFD1, TRAIP, TRANK1, TREX1, TRIM14, TRIM21, TRIM22, TRIM25, TRIM26, TRIM38, TRIM47, TSNAXIP1, TSPAN19, TSPAN5, TSPAN9, TTC1, TTC12, TTC21A, TTC29, TTC9, TTF2, TUBB4B, UBD, UBE2L6, UBE2U, UBXN10, UBXN11, UMPS, UNC45B, UNC5C, UNC93B1, UPK2, USP18, USP37, VWA3A, VWA3B, VWA5A, WARS1, WAS, WDR38, WDR49, WDR72, WDR76, WIPF3, XDH, XPO7, YPEL4, ZBBX, ZBED1, ZBP1, ZBTB22, ZBTB5, ZC3H12A, ZC3H12C, ZC3HAV1, ZCCHC2, ZCWPW1, ZFAND2A, ZGRF1, ZMYND10, ZMYND12, ZNF383, ZNF385D, ZNF488, ZNF570, ZNF658, ZNFX1, ZPBP2, ZSWIM2
Column: Table_3.xlsx-Venn_porcine_DEGs-hgnc_symbol

Genes (109): ABHD1, ACKR4, AHR, ANKRD13B, ANKRD45, ANO3, ATP8B4, AVEN, B2M, BATF2, C1R, C2, CDKN2AIP, CEP162, CNP, COL4A1, COX18, CPXM2, CRISPLD2, CXCL10, DHX58, DTX3L, EDN3, EIF2AK2, EPSTI1, FAM111B, FOXS1, GBP2, GBP5, GTPBP2, HERC5, HERC6, HIVEP2, HKDC1, HMOX1, HSH2D, IDO1, IFI44, IFI44L, IFI6, IFIH1, IFIT1, IFIT2, IFIT3, IFIT5, IFITM1, IRF7, IRF9, ISG15, ISG20, LAT2, LAYN, LY6E, MX1, MX2, NDUFA5, NSD1, NT5C3A, OSBP, PARM1, PARP10, PARP12, PARP14, PARP9, PHACTR2, PLEKHA4, PNPT1, PPA1, PRKAR2A, PTPN13, RAB8B, RBM43, RIGI, RIPK3, RRBP1, RSAD2, RTP4, SCN9A, SMAD3, SOS1, SP110, SP140L, STAT1, STAT2, STX19, TAP1, TDP1, TIFA, TMEM106A, TMEM140, TNFSF10, TNFSF13B, TPM2, TRANK1, TREX1, TRIM34, TRIM38, UBA7, UBE2L6, UBN2, UFSP2, USP18, VCAM1, WARS1, XAF1, ZBP1, ZHX3, ZNF606, ZNFX1
Column: Table_3.xlsx-Venn_bovine_DEGs-hgnc_symbol

Genes (222): ABLIM1, ACTG1, ACTR2, ADAR, AIMP2, AK1, ANAPC5, APC, ARF1, ARPC3, ARPC5, ATP5F1C, ATP5MC3, ATP6V0B, ATP6V0D1, ATP6V1H, AZIN1, B2M, BAD, BECN1, BRK1, BSG, BST2, BUD31, C1QBP, CARS2, CASP4, CCND3, CDC40, CDC45, CERS6, CHMP2B, CNOT7, COPB2, CSNK1G2, CSRP1, CST3, CTCF, CTSH, CXCL10, CYBA, DCXR, DDX17, DDX23, DDX5, DDX6, DHX58, DTX3L, DYNC1LI2, ECSIT, EEF1A1, EEF1D, EGFR, EIF2AK2, EIF3F, EIF5, ELOVL5, ENTPD6, EPS15, ESRRA, ETF1, EZR, FBXO15, FH, FKBP9, FOS, FUS, GALNS, GBP2, GFUS, GLUL, GMNN, GOSR1, GPX1, GPX4, GSPT1, GTF2F1, HERC5, HERC6, HIF1A, HMG20B, HNRNPA2B1, HNRNPUL1, HSPG2, HSPH1, IFI35, IFI6, IFIH1, IFIT2, IFIT5, IQGAP1, IRF1, IRF7, IRF9, ISG15, ISG20, KDM6B, KHSRP, KRT8, LIMK1, LMNA, MDH2, ME2, MFGE8, MGST1, MPC1, MRPL21, MSH6, MT-CO2, MT-ND2, MT-ND5, MTF1, MTMR2, MTOR, MUC16, MX1, MX2, MYSM1, NCOA3, NEU1, NFYC, NR2F2, OAS1, OAS2, OAZ1, PABPC1, PCNA, PDCD11, PDPK1, PEX14, PIGC, PLEKHA1, PLIN3, PML, PNPLA2, POLR2E, PPP2R1A, PPWD1, PRKAR1A, PSEN1, PSMA7, PSMB10, PSMB8, PSMB9, PSMC5, PSMD1, PSMD2, PSMD4, PSME4, QTRT1, RAD23A, RASA3, RBM28, RNASEL, RNF7, RPL29, RPL3, RPL32, RPL37, RPL7A, RPL8, RPLP0, RPS3, RPS4X, RPS5, RPS6, RPS8, RSAD2, RTF1, SARS1, SEC13, SEC31A, SERINC3, SF3B2, SF3B4, SF3B6, SHISA5, SHMT2, SLC16A1, SLC67A1, SLC9A1, SMARCA4, SNRPE, SOCS1, SOD1, SP100, SRD5A3, SRP54, SRP9, SRSF2, SSR4, ST14, ST6GAL1, STAP2, STAT1, STAT2, STT3A, TAP1, TBL1XR1, TCIRG1, TECR, TFG, TGS1, THRAP3, TMED2, TMEM132A, TNIK, TPI1, TRIM21, TRIM25, TSEN15, TSLIG1, TSPAN15, TSPO, TUBB6, UBC, UBE2L6, UTP3, WASL, WRAP53, XPO1, ZBP1
Column: Table_5.xlsx-Figure_S2_All_DEGs-hgnc_symbol
Caption: a small fraction of DE genes is shared between species ( Figure 5A and **Supplementary Table S5**)  DE genes identified by hierarchical clustering analysis for human, porcine, and bovine AEC cultures during ICV and IDV infection corresponding to Figure 5A and Supplementary Figure S2 and Figure 5C  Click here for additional data file

Genes (36): ADAR, ARPC5, B2M, BST2, CXCL10, DHX58, DTX3L, EIF2AK2, GBP2, HERC5, HERC6, IFI35, IFI6, IFIH1, IFIT2, IFIT5, IRF7, ISG15, ISG20, MX1, MX2, OAS1, OAS2, PML, PSMA7, RNASEL, RSAD2, SEC13, SOCS1, STAT1, STAT2, TAP1, TRIM21, TRIM25, UBE2L6, ZBP1
Column: Table_5.xlsx-Fig5C_Shared_DEGs-hgnc_symbol

Paper: PMC9437644 (part 2 of 2)
